Source: Rummagene, which extracts columns of genes from supplementary tables. Genes are given as human symbols even where the study used another organism, and not in the table's order.

Genes (155): AP1S2, SAMD10, GPN3, RIOX1, CARMIL2, PRPS1, ADAT1, TMX3, MEIS3, ZNF530, TMOD2, ZNF263, SSTR3, POLR2C, STRC, GPRASP1, CMTM1, MEIOB, RAB37, KNSTRN, CNKSR2, TSC22D3, NXPH3, PDXP, WNT3, SPOP, ZMYM3, MMP24, FRMPD4, NUDT10, RRP1B, MAPRE2, THAP11, SAMD15, CKMT1A, MAGED2, ZNF574, FLCN, PDCD7, SYN3, SPC24, COQ6, PAK5, BEX5, HAS3, CABP7, SLC22A17, MSL3, CORO7, FANCA, ALPK3, USP51, ALDOC, MAFG, ABHD8, SCAMP5, SPRED3, ELK1, UBE2L3, GALR2, GABRA5, PRR36, ZKSCAN2, SYP, EBP, MCHR1, TASP1, TANGO2, NLRP2, TMLHE, SEPTIN6, ESRRB, DNAAF9, TMPRSS6, DNAJC5, SIRPB1, TIGD7, ZNF575, CACNA1I, SLC24A3, FAM171A2, SLC30A4, SCML2, ATP6V0A1, BCR, NPEPPS, PMM2, GRIK1, LONP1, OTUB2, PRSS36, ACE, TMEM200C, ZNF521, KAT7, MINK1, HPS4, ADAM11, ASIC2, CDKL5, U2AF1, SCARF2, AKAP8, C17orf107, ACR, SLC7A8, TUBG1, CRK, TBC1D22A, HAP1, BUB1B, RBM23, PRR15L, DACT3, CFAP61, TOM1, PRPS2, SP6, PGS1, PDK2, AIRE, GRIN2A, GRIA3, ERVK3-1, ZNF682, TNPO2, KCNS1, PCSK1N, RGS9, NAGPA, WDR76, UNC13A, USP10, FBXW9, AKAP10, CRB3, MESP2, SEC14L6, CSNK1G1, PLD6, CLCN4, KLF16, PPP5C, TNFRSF11A, ZNF584, MCTS2, THOP1, TTC9B, RPS6KA6, ULK1, HCN2, PPP1R16B, C19orf12, ZNF821, ZNF587B
Column: elife-70779-fig8-data2.xlsx-Raw_enrichment_results-Unnamed_1434
Caption: of the adjusted p-value of each term. See also Figure 8—source data 1 and **Figure 8—source data 2**  Enrichment results of the genes in the consensus module (colored ‘turquoise’)

Genes (154): MAP1S, ZNF814, TRO, AP1G2, C17orf107, SPRY3, PPP1R3F, RYR1, RPRML, DEDD2, SPIRE2, DISP2, HS3ST4, KPNB1, FLCN, PUS1, ALG1, SLC43A2, NFE2L1, VAT1L, MSL3, ACLY, TAF4B, PDHA1, APOOL, SPOP, IRF2BPL, CSNK1G2, NUDT11, RTL5, ZNF774, ASMTL, SIRPA, AHSA1, AP1M1, CFAP410, ANKEF1, ZNF134, TIAM1, TRIM72, ZNF512B, GABRG3, PPP1R3E, XRCC1, KIAA0513, RASD2, ATRN, DDA1, PSMD7, LEO1, TRIM69, DDX24, TMSB15A, LIN52, MLLT1, TIGD7, PARD6A, YPEL1, ATF7IP2, CMTM4, USP7, USP22, BAHD1, SYNGR3, COASY, PCSK2, TIMP2, CCDC157, SLC35E4, UBQLN2, FAM216A, MYADML2, GCAT, GP6, CCNE1, KLHL22, SACK1D, FAM222B, FADS6, CCDC188, ZNF132, FTSJ1, DOK4, ITGA3, ZNF554, DNAJA3, SLC8A2, TPX2, PRMT5, SSTR3, DOK6, KLHL34, NTRK3, STRN4, ACOT4, RNF157, TGFBR3L, PNPO, TRPC5, TCEA2, INSM1, LARGE1, CACNG5, DRICH1, OTUD5, RAB3D, POLRMT, FBXO22, TRAPPC2, XIAP, SYS1, PAK3, MEIOC, SAMD14, NDUFAF5, PNMA8C, GPRASP2, UQCC1, TUBG2, PITPNB, CHTF8, RTBDN, PRPS2, CDH7, FAM117A, MED9, SLC35A2, ZNF174, CCNP, SLC25A17, CDKL5, CILP, PIF1, ARSL, WDR76, TAFA5, KCNH6, PDXK, INO80C, ADSL, EDC4, CTXN2, SYAP1, MCOLN1, TMEM132E, ZNF584, EFTUD2, UPF3B, AP1S2, ZNF626, NAA20, ARHGAP28, ELFN2, CAMTA2
Column: elife-70779-fig8-data2.xlsx-Raw_enrichment_results-Unnamed_1435
Caption: of the adjusted p-value of each term. See also Figure 8—source data 1 and **Figure 8—source data 2**  Enrichment results of the genes in the consensus module (colored ‘turquoise’)

Genes (151): MAPK6, GPRASP1, PPP4R4, CCDC120, ZNF843, ZNF711, KNSTRN, ALKBH1, KCTD2, CFAP61, SORD, INSL3, RILP, SNAPC2, PSPN, DDX28, SH3KBP1, KCTD1, GATD3, TOP1, SYNDIG1L, ZNF597, KDM8, APBA2, GFOD2, KAT7, AP1S2, GLRA2, JPH4, NMT1, RTTN, LOC102724594, TBKBP1, PI4KA, ZXDB, GLG1, TMEM266, ALG12, PNMA8A, OTUD5, AP3D1, RAI1, EPS8L1, RTN4R, ZSCAN1, RBFOX2, MLX, CAMTA2, TRIM69, ZNF551, GTPBP3, USP51, MAGED4B, NAPB, TRPC5, STK35, MAST1, DCAF12L2, CA7, ZNF430, XKR7, CDYL2, TOM1, KPNB1, ZNF385C, HUNK, RAI2, KCNJ12, BFSP1, MAPK1, TRPM2, PPP1R9B, PLD3, MTFMT, ADAM11, MED9, SLC35E1, PNMA1, CAPN12, UTP4, LIG3, CCDC32, GH1, PTPRM, RHOXF1, SLC22A17, FKRP, TSHZ3, TCF25, ZNF526, UNC45A, DET1, UBE2Z, ZNF324B, PDHA1, RBBP7, HACD3, SLC2A11, FRMPD4, ZFP3, RBFOX1, ELFN2, GCAT, RBM12, SLC39A6, FLOT2, FGF22, PDK2, GSE1, ANKRD54, NFE2L1, OSBP2, HAPSTR1, TMX3, RNF215, PORCN, IRGQ, GALNT9, SLC12A1, ZNF132, CITED1, ASMT, TEKT5, FAM117A, USP27X, CDIP1, NTHL1, CDH24, SNAP25, CIPC, KATNB1, CAMSAP3, SLC25A17, GPRASP3, ADISSP, MBTPS2, ARSF, OR2C1, CACNG4, WFDC2, PRPSAP1, KPTN, ZCCHC12, CANT1, XBP1, CNTNAP1, ST13, ZNF653, PPTC7, ZNF57, NOTUM
Column: elife-70779-fig8-data2.xlsx-Raw_enrichment_results-Unnamed_1436
Caption: of the adjusted p-value of each term. See also Figure 8—source data 1 and **Figure 8—source data 2**  Enrichment results of the genes in the consensus module (colored ‘turquoise’)

Genes (154): ISM1, ZNF324, RPUSD2, KCNH4, RAD51D, POLE, PTPRT, CUX2, SYNDIG1, RRAD, NRXN3, TBKBP1, SNAP29, KIF3B, FOXRED2, EBP, PPM1F, MTCL1, ZSCAN18, SH3KBP1, ESRP2, PDCD7, PABPC1L2B, DUOX2, CBLN2, PANX2, RAI1, NUP88, DUT, FARSA, ZNF174, PALM, SEC14L4, ARSL, PKD1, RBM11, CBX8, ZNF671, HIPK4, DHRS13, ENTREP2, MAGIX, ZNF410, SLC5A2, FAM156A, NIP7, SORD, ZNF74, GPRASP2, ZNF324B, NOS2, DNAJB7, MOCOS, CABIN1, ZNRF1, REPS2, ACBD4, METTL22, ZNF77, PHOSPHO1, ITGA3, KCNN1, PPP1R12C, RBFOX2, EFTUD2, SMARCA1, TVP23A, RCCD1, TMEM255A, TRAPPC2, USB1, MED26, UBE2Z, DHRS2, CDC25B, GRIN2A, CENPN, ADARB1, RTN4RL1, PTCHD1, UBE2O, ACOT8, RAC3, HNRNPL, CLEC4G, KAT14, DDX3Y, AP1G2, ANKRD27, DIAPH2, SCN4A, INPP5J, ECSIT, VSTM2B, ZFP3, JSRP1, BCL2L10, PGRMC1, PHF20, EIF3L, STS, MC1R, BECN1, SYAP1, PDXP, NUDT10, TUNAR, GRIPAP1, AIRE, ARHGEF9, TUBG1, BAHD1, KCNN4, SLC7A8, KREMEN1, MAP7D2, KPNA2, LTBP2, PEAK1, MESP1, CDH2, POLR3F, PDHA1, ZDHHC22, MGRN1, SAMD14, MAP2K1, GSG1L, AP1S2, URB1, C16orf95, NAPA, TOM1L2, XYLT2, SLC25A41, THAP11, DOK6, ARHGAP35, SUMO3, KAT7, HTR2C, IFT38, NOP56, MAP1S, ARMC7, SP6, TCEAL1, RAD23A, ST13, CTXN1, GSK3A, UBQLN2, PNMA8B, NAPB
Column: elife-70779-fig8-data2.xlsx-Raw_enrichment_results-Unnamed_1437
Caption: of the adjusted p-value of each term. See also Figure 8—source data 1 and **Figure 8—source data 2**  Enrichment results of the genes in the consensus module (colored ‘turquoise’)

Genes (151): EPB41L1, PLPPR3, LYPD5, ZSWIM3, GCAT, TDRD12, TFE3, PRC1, EIF2S3, SEC14L6, ZNF587B, SPTBN4, JPT1, TCP10L, MAST3, MRPL10, PHOSPHO1, CLEC16A, BRAP, ZWILCH, RASL10A, ADARB1, ARSG, SBK1, SEC23B, TMEM63C, ZNF329, SLC16A8, ZFP1, CLCN4, SGSM2, ADORA2A, STEEP1, PPP1R9B, B4GALT6, ATF7IP2, EDC4, PPP1R3E, C1GALT1C1, L3MBTL2, RASL10B, ZNF597, LINGO1, AREL1, NXPH3, DUS1L, TRPM2, MESP2, C19orf12, ITGA3, NRIP1, XPNPEP2, GOLGA8H, SCARF2, ELAVL1, GID4, CPNE6, RBBP7, APMAP, GLYR1, RPAIN, PTPRA, FTCD, LRFN1, EIF4ENIF1, TBC1D25, CCDC32, NETO1, SHF, TUBB3, NUDT11, JPH4, KLHL13, PCDH19, NHS, GPRASP3, IER2, SH3KBP1, RAB9B, CILP, RUSF1, AMER1, LINGO3, PLA2G15, SLC25A23, GPR173, COPS2, CALM3, FHOD3, HEXIM1, KLHL34, NLRC3, GLRA2, TMEM191C, FBXO31, ZNF441, STS, CIC, ZXDB, AP5S1, FAM161B, SRSF6, RAB26, RSPH14, RAD51, SEL1L, PRR36, CALR, PGAM5, EPN3, NPAS1, TMEM184B, INSL3, GNB5, TOM1L2, TUBG2, NDUFAF5, ABAT, POLR3F, TMED6, GIT1, NUP88, ZBTB45, PABPC1L2A, DENND6B, ZNF541, DNMT3B, NLK, TMEM38A, MAP7D2, DUOX2, SYAP1, RALBP1, MMP15, PTGES3L, SYP, NMT1, PDK2, RTTN, ZNF324, TLE6, SYT5, CES3, CBX4, CMIP, FOXRED2, CYGB, C14orf132, RGS9, ATP6V0A1, KCTD17
Column: elife-70779-fig8-data2.xlsx-Raw_enrichment_results-Unnamed_1438
Caption: of the adjusted p-value of each term. See also Figure 8—source data 1 and **Figure 8—source data 2**  Enrichment results of the genes in the consensus module (colored ‘turquoise’)

Genes (151): ZCCHC18, LTBP4, USP25, ZNF544, RPUSD2, YPEL1, OCEL1, CLCN4, SSTR3, GGA3, NEFH, RBBP7, ENTPD6, ZSWIM9, TMEM184B, DRG1, ZNF267, EIF1AX, DHRS2, UTP14A, SLC7A6, R3HDM4, CACNA1A, GNAZ, MNT, PIK3R2, CES4A, CCNE1, CHRNA7, SPATC1L, ACYP1, GAREM1, DNAL4, HECTD4, CACNG5, SLC22A17, MEIS3, TLE5, AFG2B, PI4KA, DACT3, NXPH3, VPS33B, ZCCHC3, MACROD2, IDH3A, VAPA, DRG2, TIMM50, ADAMTS10, CTSA, DDX28, IFT38, SYNJ1, NAGPA, SBF1, SUMO3, PCBP3, KCNN1, PGRMC1, CASKIN1, ACBD4, KCNJ4, TERF2, TMEM186, RANGAP1, SULT1A2, KLHDC4, CACNA1G, TUBB4A, CORO6, CSDC2, UPB1, AAGAB, CACNA1F, ZNF814, FLRT2, FASN, HACD3, COQ6, ITGA3, XYLT2, ARHGEF9, CBLN2, CELF4, CACNG2, PTGR3, MLX, REPS2, NGB, DLGAP4, CFAP20, PAFAH1B3, SLC24A3, DEF8, CCDC120, PDK3, RAI2, ZNF45, MYO5A, RAB9B, RLIM, RPAIN, ZNF69, SAMD14, ARMCX3, SP6, TSPYL2, AVP, PPP6R1, NKRF, PCSK1N, CRB3, CDH13, L3MBTL1, PTCHD1, TVP23A, MAGED4B, MXRA7, TBC1D16, RUNDC1, GALK2, CCR10, RMI2, PANK2, GDPGP1, GRIA3, DCAF11, DEPDC5, SEC23B, ZC4H2, BEX1, TMEM97, ZBTB45, FAAP24, ADAT1, ANKLE2, GSKIP, GCHFR, HCCS, SSTR2, TMPRSS9, NACC1, GGNBP2, PITPNM3, TGFBR3L, SLX4, MAP1LC3A, HEXIM2, SHF, GID4
Column: elife-70779-fig8-data2.xlsx-Raw_enrichment_results-Unnamed_1439
Caption: of the adjusted p-value of each term. See also Figure 8—source data 1 and **Figure 8—source data 2**  Enrichment results of the genes in the consensus module (colored ‘turquoise’)

Genes (152): JMJD6, TRAP1, SLC35A2, RNF24, RPS6KA3, NPTXR, NAPG, BECN1, AFG2B, UBOX5, NEXMIF, ZNF544, RADX, MPHOSPH8, CNKSR2, ZSCAN22, KCNJ4, GALR1, PYGB, NUMBL, ACOT9, SLC30A4, GRK3, DESI1, NOB1, ZNF335, SNAPC2, ZNF774, PVALB, RAP1GAP2, EIF3C, MLST8, WDR45, ZC3H7B, DNAJA4, TMED8, XIAP, TNFSF9, NRSN2, CARMIL3, CA10, NCAM2, VPS35, SGSH, PCNT, HEXIM2, CDYL2, PCSK2, FAM156A, MAST3, NDRG3, TMEM143, RAB3A, MAPK1, MAPK8IP2, ZC3H12B, ZNF878, SELENOV, SPOP, ZCCHC18, SCML2, IER2, RAD51, NETO1, BRSK1, IPO4, PMM2, CHODL, VRK1, GALC, DRG2, CACNG4, PDK2, SLX9, TCEAL1, GRB2, DNAJC28, MAP2K1, ARMCX2, TSHZ3, FKRP, RHOV, ESRP2, VMA12, RAB40B, BCR, ZNF562, EIF4ENIF1, JOSD1, SEPTIN6, PNPO, KISS1R, MSL3, RETREG3, ARPP19, NECAB2, SLC25A14, FMNL1, HCCS, PRMT7, XYLT2, RPH3A, SNN, DHRS11, ALG1, ZNF222, NLRC3, LANCL3, PPP1R9B, AP1G2, PITPNM3, NAA20, FGD1, GSS, CTU2, SCG5, SLC8A2, SNAP29, MYO15A, ELFN2, ZCCHC3, SV2B, TUBB4A, ZSWIM4, LRP3, ESRRB, PPP1R3F, REPS2, KAT7, SLC9A5, BABAM1, ASXL3, GNG7, TOX2, NF1, C15orf61, YWHAH, LIN52, EPN3, AMER1, THOC5, CSNK2A2, DTWD1, KIAA0753, COG1, SETBP1, PRR19, CRNKL1, COL6A1, CLEC16A, GNA11, VAT1
Column: elife-70779-fig8-data2.xlsx-Raw_enrichment_results-Unnamed_1440
Caption: of the adjusted p-value of each term. See also Figure 8—source data 1 and **Figure 8—source data 2**  Enrichment results of the genes in the consensus module (colored ‘turquoise’)

Genes (150): ARK2N, JOSD1, RCCD1, UNC13C, SYNDIG1L, SYNGR4, FASTKD5, CTXN2, MSL3, KLHL34, ST8SIA2, EID2B, TBCD, MCOLN1, GPR173, PISD, HS6ST2, FTCD, GART, DTX1, MRM1, NRSN2, RMI2, TXNDC11, CTXN1, MFSD11, ZNF223, MAP3K14, RAB37, NBR1, ZDHHC15, SHANK3, ANKRD27, CHMP1B, P2RX5, IL11, PIM2, SMPD3, ADCY9, SREBF2, CRABP1, USP27X, DBNDD1, NCAM2, ZC4H2, VPS18, TEF, SLC26A11, JPH4, PPP1R9B, ADRA1D, EVPL, XYLT2, CDT1, DDA1, XK, DSN1, MAP2K5, FMNL1, METTL22, FAM117A, ORC6, PGP, NF2, CDH22, GDAP1L1, GINS1, CACNA1A, EGLN2, MAGIX, SAMD15, PDK3, SLC30A4, CACNA1G, MMP24OS, RNF113A, CHRM5, KIAA0753, GMPR2, GINS3, PTGR3, EXOSC6, AR, GCHFR, TOM1L1, USP7, PITPNB, LOC122526780, IRF2BPL, MAGED2, ITGA3, PLA2G15, RFPL2, RADX, BOLA2, TENM1, PTGES3L, PDXP, SLC2A11, SLC27A2, TNFSF9, NHS, CBX6, NOL4, CELF5, CENPN, PIK3R2, APP, RNF128, GNAZ, ADARB1, BCL11B, SPATA7, TMEM145, THOP1, LRRC36, MBTPS2, ALKBH5, ERVK3-1, ZWILCH, BFSP1, KCTD17, CPNE6, GPI, SYNDIG1, TRAPPC2, ZNF563, DCAF12L2, KCNG2, TRIB3, CDKL5, CRNKL1, NPAS1, RHOT1, MBTPS1, SARM1, PSPC1, IL17RA, ZSWIM9, NPTXR, PRR15L, ZNF584, CACNG1, POLR2E, SSBP4, SLX4, TUBG1, PIN1, P2RX6, PALM3
Column: elife-70779-fig8-data2.xlsx-Raw_enrichment_results-Unnamed_1441
Caption: of the adjusted p-value of each term. See also Figure 8—source data 1 and **Figure 8—source data 2**  Enrichment results of the genes in the consensus module (colored ‘turquoise’)

Genes (154): PDHA1, POLR3F, NANP, FZR1, UNC13A, TDRD12, SKOR1, CBARP, PRC1, LANCL3, NUDT10, PDK2, DOC2B, CYP46A1, KAT7, ZNF778, CAMSAP3, ADAMTS5, UNC119, UBE2S, HSD11B2, NAPB, TSPYL2, PJA1, USP51, NDRG4, CABIN1, OTUD5, TRIB3, SMARCA1, CYP2A6, FADS6, TSPAN7, CACNA1G, ZSWIM4, ARL4D, HDIP1, CHAC1, SULF2, MPPE1, SULT1A4, VAT1, COX11, GALR2, LOC122526780, AP1S2, PDCD2L, MMP24, MED31, CIPC, DCAF12L2, SNN, DDRGK1, DESI1, SLC7A4, SMPX, SLC66A2, PSMD12, RHBDL3, LCTL, SH3KBP1, DNAL4, CTXN2, GRIA3, CMIP, ZC3H7A, LTBP2, XYLT2, BBC3, SYN3, DUT, CRHR1, APMAP, ARK2C, ENDOV, TUBG2, TNFRSF13C, TRAP1, CBX7, DCAF11, ELAVL1, PRPS2, MEGF8, SCRT2, CAMKK1, DDX54, PLCXD1, CORO7, BEX5, SLC7A6, PRKACA, RAB9B, CHRNA5, CACNA1F, PRNP, ZFP90, PRPS1, ZNF554, TTC8, DLG4, TMEM143, ELL, PPEF1, SLC5A3, AHSA1, RNPS1, PCBP3, XBP1, DEPDC5, HSDL1, DYRK1B, AR, QTGAL, AARS1, GALR1, MAPRE2, TMEM255A, TMEM121B, CBX6, CA10, SCML2, SLC12A1, GABPB1, GPC3, TNPO2, HAPSTR1, TGM1, ANGPTL6, FAM174B, CABP7, MIEF2, ZSCAN22, SSTR3, ZNF132, MAP3K14, RAB3A, MGAT5B, DHRS2, NFE2L1, MAGEE2, ZNF235, BCR, PGBD4, BLCAP, SERINC3, USP7, APP, KCNJ14, GCAT, SKA3, ACACA, PTCHD1, MYZAP, RHOV
Column: elife-70779-fig8-data2.xlsx-Raw_enrichment_results-Unnamed_1442
Caption: of the adjusted p-value of each term. See also Figure 8—source data 1 and **Figure 8—source data 2**  Enrichment results of the genes in the consensus module (colored ‘turquoise’)

Genes (157): ZCCHC18, ATP6AP2, TSC22D3, CDH13, SPAG4, DRICH1, TADA2A, TPX2, ZNF584, PIGS, PDXP, PDE4C, CEP76, VPS18, RBBP9, KCNJ4, ATRN, ADNP2, TMSB15A, CDKL5, NUDT11, ALKBH1, COPS2, RSL1D1, MEIS3, ST8SIA5, KCNB1, ABCA3, YWHAH, SLC23A2, RNF157, PRR36, UBQLN2, ADAD2, FAM110A, CA10, ZNF628, AAGAB, KPNA2, CRHR1, TDP1, B9D2, TOM1L1, GRIN2A, SMARCA1, KCNG2, CLEC4G, RITA1, NNAT, YBX2, CERS3, ADCY9, CNFN, EML1, ZNF180, ZDHHC22, CDH3, ADCYAP1, TK1, SACK1G, CCR10, ZNF57, SYAP1, AREL1, COL6A1, OCRL, LRRC37A, IQSEC2, DUT, SYNDIG1, ITGA3, RPH3AL, HAPSTR1, USP27X, ACOT9, PYGB, TXNDC11, ST3GAL2, CHRNA3, LARGE1, NALF2, VPS33B, MED31, C17orf75, KCNK15, XIAP, C17orf100, TVP23B, HEMK2, GPATCH1, DMXL2, ZNF780B, CACNA1G, ATP2A3, RPS6KA3, ASMTL, ZNF30, CSNK2A1, HLF, ADAMTS10, TMEM191C, CHP1, NETO2, SAMD14, PRMT7, SLC39A6, ZNF324B, SYNGR4, UBE2Z, DUSP3, IPO4, MFSD12, SMIM45, CPNE7, PEX26, ADGRL1, KCND1, CCT8, LMTK3, CARMIL3, MAZ, DGCR2, SEC14L4, NBR1, RABGGTA, MAP1S, SREBF2, XK, DOP1B, KCTD2, PJA1, ALDH1A2, GOT2, TRAPPC2, CBX7, KREMEN1, EFNA2, MGAT3, MBTPS2, SLC12A6, NPTX1, PDHA1, MCTS2, NPTXR, FGF9, PALM3, TMEM59L, DNAJA3, SH3KBP1, ICAM5, ATP6V0D1, MAST1, ATRX, DCAF12L2, UPB1, MOSPD1, CORO2B
Column: elife-70779-fig8-data2.xlsx-Raw_enrichment_results-Unnamed_1443
Caption: of the adjusted p-value of each term. See also Figure 8—source data 1 and **Figure 8—source data 2**  Enrichment results of the genes in the consensus module (colored ‘turquoise’)

Genes (155): NALF2, C2CD4C, ARL4D, SMPD3, CA10, SYNGR1, DLG4, VSTM2L, KCNN1, CNTNAP1, PSMC1, GCAT, NANP, ZC3H7A, ARSG, EPB41L3, ATP1A3, SACS, SLC66A2, VAC14, NHSL2, CALR, NOP9, SH3KBP1, CHAF1B, RASGRF1, ITFG1, LIAT1, STS, PRKACA, TOMM40, CORO7, RSPO4, ZNF132, TANGO6, RTL9, FGD1, EIF2S3, SV2B, EVL, GSPT2, SLC8A2, XKR7, RASL10A, LYSMD2, PRRT2, CCNF, RIMS4, TOM1L1, PRPSAP1, ACYP1, CDK5R1, RPS6KA6, SAMD14, RTF1, APMAP, NECAB2, UBE2G1, EPN1, COPS2, PRR36, COX11, CPNE6, GRIN2A, TOM1, ZNF77, HLF, ZNF317, SPATA2L, GALK2, TMEM63C, JOSD1, UTP14A, SCRT2, PTGIS, CBX6, LIPC, APC2, MAP7D2, PIP5K1C, MMD, SMARCA1, SYN3, FTCD, CNKSR2, GRIPAP1, ATF7IP2, SSBP4, MOCOS, ZGLP1, WDR88, GPRASP1, PGS1, SGSM1, NRXN3, PPP1R9B, GRIN2D, SPIN3, NEURL4, CDH8, SPPL2C, ACSL4, RADX, LRRC37A2, B9D1, CDC25B, MEAK7, RBBP7, TGFBR3L, SEC14L6, CDS2, ARMC7, DCAF12L2, SEC23B, KLHL26, MPP3, RTL8B, SACK1G, ATP6AP2, TMEM191B, PHOSPHO1, MAP3K10, SULT2B1, LPCAT4, DUSP14, TIAM1, GMPR2, HDHD2, SLC2A11, ALDOC, AP1S2, ASB7, ZNF324, C17orf100, DMKN, SEPTIN3, TNFRSF13C, UBE2L3, MIEF1, RBM12, RWDD2B, GSPT1, XRCC1, RPTOR, OCRL, CTCF, SLC1A6, PDHA1, PLBD2, CASK, C15orf61, CHAC1, CLTCL1, CDIP1, RNMT
Column: elife-70779-fig8-data2.xlsx-Raw_enrichment_results-Unnamed_1444
Caption: of the adjusted p-value of each term. See also Figure 8—source data 1 and **Figure 8—source data 2**  Enrichment results of the genes in the consensus module (colored ‘turquoise’)

Genes (154): TEKT5, PEX26, ASIC2, CTIF, FANCA, SEL1L, ITPKA, CPAP, FAM174B, CRTC1, PDE4A, TBC1D3L, CHGB, MAST3, VPS53, SPNS2, PPP1R9B, TMEM74B, PRPS1, ENTPD6, ADGRL1, ZNF426, TCF20, MAPT, GALK2, SHC2, TTC9B, MATK, DNAJA3, NOG, DTWD1, SHROOM2, TMOD2, RTL5, RAD23A, DCAF11, TGM1, NGB, ESRRB, TM9SF4, DUSP3, SH3KBP1, RORA, MGRN1, AKAP8, DEGS2, DLG4, ELL, ARL17A, CNKSR2, FAM222B, HLF, ZSCAN5B, MAGED2, GSPT1, ANKRD54, CARMIL2, PHLPP2, GJD2, BECN1, EPB41L1, CTXN1, JPT1, TGFBR3L, SLC38A8, CHP1, LARGE1, ZNF519, KPTN, TLE6, MMD, CABIN1, PAK3, TNK1, GRIK1, CCDC120, TIMP2, XYLT2, SHISA9, TEDC2, SEPTIN3, BEAN1, MPP2, YPEL1, AMER1, CACNA1I, SPHK2, KIF3B, RNF112, TPX2, PHKB, CBX7, MAP7D2, NPTXR, MAP2K5, SPRING1, GEMIN7, MAGED1, RSPO4, RTL8C, ZBTB45, FHOD3, GPRASP2, SEPTIN5, SSTR2, BAIAP2, YWHAB, MGAT3, CALM1, PDK3, SPATA2, KCNJ14, TM2D3, TVP23A, MIS18A, NEFH, B9D1, GLCE, SLC9A7, AP5S1, OSBP2, DGCR6, RBFA, TAB3, LRP3, TTI1, KLHL34, PROSER3, NXPH3, GRIK5, SIM2, IRGQ, NHS, USP10, RASD2, SLC25A14, YBX2, SYAP1, CDIPT, ANKRD34C, TMEM200C, UBE2O, CASK, SLC24A3, NYNRIN, HAS3, XPNPEP2, GRK3, TOM1L1, ZNF324B, ZFP90, ZNF711, PLK5, DLG3
Column: elife-70779-fig8-data2.xlsx-Raw_enrichment_results-Unnamed_1445
Caption: of the adjusted p-value of each term. See also Figure 8—source data 1 and **Figure 8—source data 2**  Enrichment results of the genes in the consensus module (colored ‘turquoise’)

Genes (156): CBX6, GGA3, TRPC5, INSM1, NPHS1, TUBA8, LRRC28, TMED3, ESCO1, RNF112, PPP1R37, EPN3, MADCAM1, EIF4ENIF1, REX1BD, ZFR2, DNMT3B, KIF3B, STK26, SLC47A1, THOC5, EIF3L, CHTF8, RABGGTA, ASB12, TBC1D24, FLRT2, GPRASP3, ZNF562, HDAC5, TSC22D3, CYGB, MBTPS1, PTPRM, SLC25A14, SLC32A1, SPIRE2, TCF20, DBP, TRO, SKOR1, MBTPS2, GLOD4, ADORA2A, ZMYM3, CANT1, CLEC16A, PYGB, SHISA9, XK, DGCR2, CDH3, FAM156A, FOXRED2, ARK2N, TCP10L, TIAM1, SCML2, TOMM34, LMTK3, MAGED4B, MYBBP1A, GNB1L, MGAT3, PTGES3L, CDK16, MAPK1, AKAP8, KIAA0513, SLC25A42, NRSN2, NACC1, LIPG, REXO1, TMEM132E, LONP2, CITED1, CDKN2D, WIZ, MMD, ATP6AP2, GPI, TMEM74B, PARD6A, CHM, SLC27A2, SNAPC2, NOG, YBX2, KCNN4, DLGAP4, WARS1, SEZ6L, IPO4, ZNF324, SOCS7, ELAVL1, NAPA, HLF, ARHGDIG, GLYR1, HLCS, PIK3R2, TLN2, NEURL4, LTK, SNPH, CMTM1, PVALEF, WDR45, FLOT2, ATP8A2, XYLT2, PANK2, TTC7B, MAP7D2, EIF1AX, ZNF821, MPP2, LEO1, ADNP2, RNFT2, KIF23, SEZ6L2, ADSL, ARHGAP36, PACSIN2, KRABD4, UTP14A, DEDD2, RTF1, TRMT6, DGKE, HIPK4, COG1, CDIN1, MRTFB, DTWD1, TVP23A, KLHL34, RASD2, NSF, SMIM10L2A, TMED8, RAI2, IRF2BPL, BCAS4, LRRC37A, CDIP1, TLE5, HCCS, SPOP, NLGN2, STXBP6, ZSCAN5A, XKR7
Column: elife-70779-fig8-data2.xlsx-Raw_enrichment_results-Unnamed_1446
Caption: of the adjusted p-value of each term. See also Figure 8—source data 1 and **Figure 8—source data 2**  Enrichment results of the genes in the consensus module (colored ‘turquoise’)

Genes (155): FAM117A, NIPSNAP1, ARHGDIA, HCN2, ZBTB45, SYNJ1, EIF1AX, TM9SF4, DYNLT3, SLC9A6, WNT3, MINAR1, NAGPA, SLC25A14, HUNK, KLHL13, CARM1, JMJD6, EPX, ACTR5, RPS6KA5, MAPK6, CACNG2, LRRC49, GRB2, KLF16, ALOX15, SLC47A1, CORO2B, C2CD4C, ZC4H2, LRFN3, CLTCL1, ZSWIM9, PPM1F, NECAB3, NDRG3, FKBP1A, ATCAY, WDR25, PISD, G6PC3, ZNF582, HSDL1, ARHGAP36, SLC25A17, UTP4, GALC, EPOP, TRIB3, GABPB1, CIPC, RAB37, AKAP10, GSE1, MYO5B, PIN1, RAB12, FOXRED2, HTR2C, ASPHD2, WIZ, KCTD13, NOG, MMD, ZNF830, RMI2, ELAVL1, MSL3, GNA11, PDCD2L, SLC35G6, MAGEH1, IER2, MGRN1, BMP2, ACOT9, UPB1, PSMD7, SNPH, FAM156A, ITPKA, HDHD2, ZNF222, RTL10, CDKL5, TNK1, N4BP1, MRM3, RAB11FIP3, SAMD15, CNKSR2, SLC9A7, EXOC3L2, CMTM4, RNF6, SEZ6, RMC1, NOVA1, MEIS2, TCF25, HRK, SPTBN4, LYSMD4, GFOD2, RRP7A, GPR173, PABPC1L2A, CBX8, CACNA1G, DIAPH2, ADAMTS10, NEURL4, PARN, NAPB, TPM1, RNF24, MRTFB, BAIAP2L2, CITED1, PTCHD1, GSK3A, CASK, TTC3, GINS1, FUT1, RUNDC1, CBX7, MAGIX, SULT2B1, NOP9, LRRC37A2, DGCR6, TMEM59L, TANGO6, RPAP1, PIGT, HROB, DGKE, TTLL1, MIEF1, ATP6V0C, ADNP, AP1M1, STK26, BEX1, CLEC16A, GMPR2, BORCS8, SLC27A2, GPC3, PDHA1, USP11, RTL9, RAB3A
Column: elife-70779-fig8-data2.xlsx-Raw_enrichment_results-Unnamed_1447
Caption: of the adjusted p-value of each term. See also Figure 8—source data 1 and **Figure 8—source data 2**  Enrichment results of the genes in the consensus module (colored ‘turquoise’)

Genes (154): DGKE, PPEF1, PACSIN2, AKAP1, BEGAIN, GPC3, SHFL, ZNF317, CDK8, CSNK2A1, POLRMT, HPRT1, HDAC5, TMUB2, DGCR2, LIG3, RMI2, TUBB3, SYP, TGM1, NANP, MAP1LC3A, DYRK1A, TSPOAP1, PAFAH1B3, CA10, CA7, SYNJ1, PPP1R16B, TULP2, ASB7, FBXW8, SLC35G6, NIP7, ADAMTS10, ARHGAP36, WFDC2, ITGA3, KIF3B, SGSM1, TIMM22, BCL2L10, NMRK2, PAK3, CSNK1G2, PDPK1, PARN, USP22, ALG1, EDC4, YIPF2, AP1M1, AKAP10, GPR173, CA12, FKBP1A, FRMPD4, LTBP4, NYNRIN, PIGQ, VAT1, ZDHHC22, HAS3, ADSL, THAP10, TOX3, EVPL, SIRPA, PIP4K2B, RPRML, ARVCF, ZNF285, FGD1, KLHL13, PCDH19, ARL17A, SSTR3, C16orf95, SH3KBP1, WDR44, TNK1, DEPDC5, MBD1, NCAN, SYNDIG1, AR, TMEM143, USP51, HPS4, PDE4C, RALBP1, DMXL2, SLC16A2, NPIPA2, CLIP3, SPHK2, GABPB1, CELF5, SPRED1, ZNF41, SHC2, SPATA7, EIF2S3, MAFG, KLHL26, KLHL34, ARNT2, MOCS3, KRABD4, NOG, SYNGR1, L3MBTL2, POLR2A, GLTPD2, ZCCHC3, MFSD11, PDK3, COCH, ST13, NF2, MEAK7, KCNJ4, GPR68, PRNP, MARK4, GIT1, ZFP28, DSN1, CNKSR2, ANKRD29, TSPAN7, CHIC1, VPS39, SEPTIN5, EPS15L1, GLYR1, SNN, MCAT, CACNA1A, FXYD7, TCEAL1, FGF13, IFNAR1, CACNG2, ZNF280B, CBX4, TMX4, GLG1, DOC2A, AHSA1, CDK16, LTK, FADS6, CTIF
Column: elife-70779-fig8-data2.xlsx-Raw_enrichment_results-Unnamed_1448
Caption: of the adjusted p-value of each term. See also Figure 8—source data 1 and **Figure 8—source data 2**  Enrichment results of the genes in the consensus module (colored ‘turquoise’)

Genes (152): TTLL1, CDS2, TTC39C, RABGGTA, LANCL3, SCRT2, JOSD1, OR7D2, CEMIP, ELL, NOP56, WASF3, AFF2, HPRT1, NLGN2, CCDC157, SSTR3, HERC1, METTL22, NALF2, RAB40C, CACNA1F, SIRPB1, NAGPA, PRR19, PRPS2, BLCAP, ATXN7L3, SACK1D, KCNJ12, STK26, MBTPS2, DBP, PDK2, DEF8, EPS15L1, MOSPD1, DLK1, NUMBL, PDK3, DCC, UPK1A, NBR1, RPAP1, ANGPTL6, STXBP6, DYM, USP22, PDHA1, DGKE, KLHL34, WDR44, USP10, HROB, SLC9A7, DHDH, TANGO2, FGF22, KRABD4, EIF1AX, C20orf203, SLC35E1, SNN, FBXO31, GNB1L, RAD51D, GLCE, APMAP, CRTC1, LASP1, IFNAR1, VAPA, MGAT5B, TXNDC11, DNAJC28, TMEM63C, NOTUM, UBQLN2, ZG16B, CLTCL1, TTC8, ERCC2, EEF2, PDXP, TBC1D16, NOMO1, SYN1, RLIM, YWHAH, CORO6, PRKACA, SYNGR4, DDX28, CCDC88C, GALR2, RANGAP1, FGD1, BCR, ZCCHC12, GGT7, TRPC5, CHTF8, ABR, ALKBH1, KCTD2, ACOT8, TERF2, RRAD, GRK3, ZNF470, MINK1, ZNRF1, TTLL12, BTBD2, EPX, TOM1L1, USP11, TM2D3, LYSMD2, MAGED2, MFSD12, ZNF106, STRN3, MCTS2, ZNF382, TIMM29, GNB5, ATP9A, TLCD3B, KCNJ6, TM6SF2, ZNF180, NRSN2, MN1, AKAP1, NR2E3, TSLIG3B, PLCB1, RPGRIP1L, SENP3, POLR2A, HCN2, TRMT2B, ST13, PABIR2, ZNF317, KPNB1, DMXL2, NSF, PPM1E, TESC, MGAT3
Column: elife-70779-fig8-data2.xlsx-Raw_enrichment_results-Unnamed_1449
Caption: of the adjusted p-value of each term. See also Figure 8—source data 1 and **Figure 8—source data 2**  Enrichment results of the genes in the consensus module (colored ‘turquoise’)

Genes (152): MPPED1, POLR1G, ZNF567, ELFN2, TK1, FDX2, LIN7B, PTPRA, HS6ST2, DLG3, SENP3, PALM, TMEM185A, AKAP1, ASB16, PITPNB, LIPG, ENTPD6, RTL1, L3MBTL2, KIAA0513, VPS39, CSNK1G1, WNT3, FTO, ALG1, TOM1, PTCHD1, ARMC7, TLNRD1, SLC9A5, MBTPS2, NOB1, RUNDC3A, MMP24OS, NGB, JPH3, ARMCX2, TRAPPC2, ZNF559-ZNF177, TRIB3, LYSMD2, RHBDL1, KLHL13, SLC9A7, GCAT, CRK, TMOD2, TTLL12, SGSH, ZC3H7B, FXR2, TSPOAP1, ARL4D, SAMD14, PGRMC1, TEF, SPIN3, EPX, AP4S1, ARHGDIG, NAPG, NNAT, CHGB, ABAT, USP27X, NOS2, DNAL4, KCNJ12, SH3KBP1, NEXMIF, HOMER3, SLC35E1, SENP8, TPX2, SMARCA4, ZNF630, ZBTB7A, MED26, PVR, NOVA1, PLXDC1, RASGRP1, COX11, MEGF8, TRO, RTL8B, MBD2, MIEF1, PLCB4, MAPK3, FBXO21, CAMTA2, RNF215, REX1BD, GPR12, GSS, LRRC57, NOP9, CDK16, TOP1, KIF23, TBKBP1, ZSWIM3, GART, UTP4, AP3D1, POLRMT, PIP5K1C, ZNF41, RTL8C, ESRP2, PABIR2, LANCL3, EGLN2, DNMT3B, RTL10, TRIP11, CABYR, SLC35G6, ADGRL1, PDYN, NLE1, ZDHHC15, CCDC188, PROSER3, PDXDC1, RAC3, SLC6A4, B3GALT5, FLYWCH1, SEZ6L, CILP2, MTMR4, NRXN3, ZCCHC18, ZFP1, DRICH1, TSPAN7, TXNDC11, TRIM37, RPS6KA3, TDP1, MYO5A, GNB1L, ZC3H7A, FAM110A, SMIM17, ZFP64, RNF157, CA11, KCNJ14
Column: elife-70779-fig8-data2.xlsx-Raw_enrichment_results-Unnamed_1450
Caption: of the adjusted p-value of each term. See also Figure 8—source data 1 and **Figure 8—source data 2**  Enrichment results of the genes in the consensus module (colored ‘turquoise’)

Genes (155): RSL1D1, SMIM10L2B, NUDT10, ZMYM3, RAB27B, PBX4, CREB3L3, ACOT9, VSTM2L, LINGO3, MYO5B, WDR44, PPP1R9B, SLC1A6, HAUS2, KLHDC4, UBQLN2, TRMT6, PPFIA3, FTSJ1, NYNRIN, LRRC36, ADAT1, ASPHD2, PPM1E, RTN4R, PGAP6, ZNF48, WDR24, TOMM40, LEO1, SNPH, SYN1, MAGEE2, MRPL10, PLPPR3, USP12, NF1, ANKEF1, PARP6, DESI1, RTL8C, NSDHL, SPIN2B, PIF1, MMP24OS, ZNF521, GSE1, RNF128, SEC14L6, DUSP3, ANKRD54, STK35, RTL10, TMED8, SEPTIN6, TSPOAP1, NOS1, LGMN, ZDHHC15, CBX7, GDPD1, CES5A, CYP24A1, CNFN, SHBG, SLC25A42, COCH, KIRREL2, NLK, PTCHD1, USP11, LRRC49, RPRML, PRPSAP1, GPC3, CSNK2A1, XK, CYTH2, STEEP1, B9D2, CACNA1I, CNKSR2, SPC24, FAM171A2, MAP1LC3A, CACNB1, PLA2G15, SLC26A11, AKAP6, ZFP3, JPT1, NIP7, GNAL, ATP6AP2, EXOSC6, RTL8B, RRN3, DOC2B, PYGB, RBFOX1, ZNF562, FSIP1, BEX5, RASD2, CCDC188, CDKN2D, RPS6KA3, TMEM38A, PSMC1, LZTS3, XBP1, ZNF829, MATK, TIMP2, TMEM186, SLC12A5, MMD, AP1S2, SLC43A2, ATXN7L3, PIN1, MAGEH1, NOS2, POLR2A, TMOD2, ARPP19, MTMR4, STARD5, SEL1L, AP2B1, FGF22, SLC2A11, HSP90AA1, MED26, FOSB, GCAT, PTPRT, FUT1, KLHL26, RANGAP1, KREMEN2, ZNF106, MPPED1, SLC5A3, SULT4A1, DUS1L, MMP24, TFF3, HLF, ZC3H7A, ZNF835, EFNB3, TEF, XKR7
Column: elife-70779-fig8-data2.xlsx-Raw_enrichment_results-Unnamed_1451
Caption: of the adjusted p-value of each term. See also Figure 8—source data 1 and **Figure 8—source data 2**  Enrichment results of the genes in the consensus module (colored ‘turquoise’)

Genes (155): AKAP8, DYNLT3, PMM2, NANP, PGAP3, THAP10, AARS1, SLC17A7, LRRC37B, HACD3, MBD1, ZC3H7B, NKRF, NUP88, RAB3D, TMEM38A, YPEL2, FKBP1A, SYNGR1, CARM1, ZNF41, SLC35E4, RAB11FIP3, METTL22, SMPX, SLC37A1, SPAG4, PKMYT1, SENP3, ACOT9, CDH22, MPP3, ZNF875, SULT4A1, CELF6, SIN3B, ADORA2A, PPM1E, KPNB1, KLHL34, DOK5, SMIM10L2B, PALM, MMP24, FASN, ZFR2, ZNF689, CHGA, EIF3L, CALM1, PORCN, TMSB15A, LMTK3, MEIOC, RPH3AL, SHD, SP6, STXBP6, NUDT11, RUNDC3A, NECAB3, EIF2S3, PIN1, MAGEE1, TMEM62, ZNF304, SCARF2, MN1, MPPE1, RBBP7, MEI1, KREMEN1, GNAO1, KSR2, TRIM37, SRXN1, CANT1, DGKE, RTL8C, TMPRSS9, LRRC57, MCHR1, FRMPD3, SRP54, CTU2, TERF2, GGT7, LRRN4, GEMIN7, RILP, NONO, LEO1, RASL11A, SNAP25, WDR7, ELK1, STRN3, TTI1, KCNE2, SAMD15, RTN2, FBXL16, ZCCHC12, PNPLA5, C16orf95, ARVCF, CASK, MAPK6, SHFL, NPTX1, FAAH2, CRTC1, SLC7A6, XYLT2, NPIPA5, ZNF93, VAT1L, ATRX, BORCS8, TMEM255A, SRSF6, VMA12, ZNF839, ZNF74, UBE2O, NOP56, LRFN3, NLK, DESI1, MEX3B, MED16, RASL10B, PNMA3, RNF43, CHD3, GALR3, SMIM10L2A, ATP1A3, RSL1D1, ZXDB, FLRT2, GPR176, EFNB3, RBFOX2, PHLDB3, TAF4B, GSPT1, MYZAP, UBQLN2, BMERB1, DHDH, MMD, HSD11B2, GRB2, DDRGK1
Column: elife-70779-fig8-data2.xlsx-Raw_enrichment_results-Unnamed_1452
Caption: of the adjusted p-value of each term. See also Figure 8—source data 1 and **Figure 8—source data 2**  Enrichment results of the genes in the consensus module (colored ‘turquoise’)

Genes (152): CDT1, TBKBP1, MAPK6, MAGED4B, BUB1B, SIN3B, CBLN4, HAPSTR1, SMIM10L2B, ISM1, EBP, FBXO31, PLPPR2, CYGB, CLDN6, SIRPB1, GPRASP2, MOAP1, NOB1, LNX2, MISP, MTMR4, SHFL, CCNDBP1, BAIAP2, LIAT1, ALDH1A2, MCTS2, DGKE, ZXDB, ZNF575, ZNF749, SMPX, SAMM50, RBM12, KLHL22, SYNE4, RFC5, SPIN2B, KCTD1, HOMER3, MPP2, ATP6V0D1, TRIM37, OPA3, ST13, ANKRD54, KCNAB3, GSS, MAP2K1, GNG13, MGAT3, AP4S1, UQCC1, CDYL2, INSM2, SMG8, OSBP2, AMFR, ZNF682, NCAN, SREBF2, PGRMC1, PGK1, NR2E3, HAUS2, PGBDF, CFAP119, PITPNB, AFG3L2, SLC9A6, SLC9A7, DBF4B, TTC7B, CLTC, SULF2, TEF, DNAAF9, GSPT1, RASL10A, PRMT7, EIF2S3, GRIK5, ST8SIA3, PIGQ, SCRT2, SIM2, ELK1, TRAF3, YIPF2, NOVA1, AHSA1, SCAF1, AVP, SARM1, PNPO, UPB1, DBP, RBFOX3, C1GALT1C1, CSNK1D, SEPTIN6, PNMA6A, ATCAY, ZNF630, TSC22D3, AKAP1, NOMO3, FOXRED2, RPA1, TMEM97, BCL2L10, VAC14, ARIH1, BMP2, WDR4, PPP1R37, MEIOC, RHOT1, MSL1, FSD1, LHB, WIZ, ZNF569, SLC16A8, ATRX, ANGPTL6, TMEM186, PDK3, R3HDM4, EVPL, OCEL1, MBTPS2, RPAIN, REPS2, PNPLA5, TOX2, DCC, SLC32A1, FXR2, AMER1, TSPAN7, GALC, SHISA9, EFL1, CACNA1G, TANGO2, PABPC1L2B, GGT7, DIRAS1, BMERB1, SMIM10L2A
Column: elife-70779-fig8-data2.xlsx-Raw_enrichment_results-Unnamed_1453
Caption: of the adjusted p-value of each term. See also Figure 8—source data 1 and **Figure 8—source data 2**  Enrichment results of the genes in the consensus module (colored ‘turquoise’)

Paper: PMC9005191 (part 117 of 167)
